Paper: PMC5580928
Gene lists read by software from the paper's tables and supplementary files (Rummagene). Names were converted to human gene symbols, whatever the organism studied; row order is not kept.

Column: main.nxml--Unnamed_0
Caption: several host-encoded DUBs remove K63-linked polyubiquitin from RIG-I to balance proinflammatory responses (described in **Table 1**)  Overview of the Regulation of Intracellular Innate Sensors and Their Adaptors by Ubiquitination and DeubiquitinationaE3 ubiquitin ligasesRiplet/RNF135TRIM4MEX3CRNF122RNF125LUBAC?Smurf1 and 2RNF5AIP4/ITCHMARCH5TRIM32TRIM56AMFRRNF26DUBsCYLDUSP21USP4USP15EIF3S5
Genes (15): AMFR CYLD EIF3F MARCHF5 MEX3C RNF122 RNF125 RNF26 RNF5 TRIM32 TRIM4 TRIM56 USP15 USP21 USP4
